Paper: PMC7014815
Gene lists read by software from the paper's tables and supplementary files (Rummagene). Names were converted to human gene symbols, whatever the organism studied; row order is not kept.

Column: v1.xml-Table_3-Gene_Symbol
Genes (15): CIP2A EFHD1 ESYT3 FNDC1 HEATR4 HYDIN IFNA2 LENG8 MYOCD NFX1 NOTCH3 PLK3 RHO SERAC1 TIGD7
